Paper: PMC6315285
Source: Rummagene, which extracts columns of genes from supplementary tables. Genes are given as human symbols even where the study used another organism, and not in the table's order.

Column: mmc6.xlsx-a-Unnamed_3
Caption: depend on TRA2A sequestration (39 skipped and 20 included exons; q-value, <0.10; Figure 7A; **Table S5**)  Table S5. Microarray and RNA-Seq Analysis of Splicing Events, Related to Figure 7A) CGG overexpression vs CTL; B) CGG over-expression and TRA2A knockdown vs control. Fold Changes, significance and (sub)-exon names are reported. Microarray: Transcriptome Analysis Console (TAC) 4.0 software (ThermoFisher) was used to identify splicing events. RNA-seq: Statistical analysis of alternative splicing events was done using EventPointer v1.0.0 and DEXSeq v 1.24.2 (GO analysis: http://www.tartaglialab.com/GO_analyser/render_GO_universal/2105/64ce4f8d1d/, http://www.tartaglialab.com/GO_analyser/render_GO_universal/2108/eef220536a/)
Genes (49): MAGED2 ATF3 PTPRS PSAP SRSF10 TPM1 G6PD PIP5K1A FN1 CDK2 ANXA5 TIMM50 IP6K2 CLK4 RBM6 MAP2K4 GADD45B SPAG9 SQSTM1 HNRNPL KIAA1217 UBE2A SLC3A2 ATP6V0B SAT1 STAT4 WWTR1 CCT7 ZNF134 NUMA1 CIRBP ACTG1 HERC2 SPECC1 HNRNPA2B1 RPL23 PNISR ELAC2 CNTNAP2 TM4SF19 TBL3 HOXA10 WWP2 EVI5 RPS14 ARGLU1 RBMX CDKN1A EIF4E2

Column: mmc6.xlsx-a-Unnamed_6
Genes (41): SAT1 SPAG9 SRSF10 UBE2A NUMA1 WWP2 IP6K2 STAT4 HNRNPA2B1 CIRBP WWTR1 G6PD HERC2 RPS14 ATF3 TIMM50 MAP2K4 GADD45B SLC3A2 PIP5K1A ATP6V0B CDKN1A ANXA5 EVI5 SQSTM1 TBL3 PSAP FN1 CDK2 KIAA1217 ELAC2 PNISR PTPRS MAGED2 CCT7 ACTG1 EIF4E2 TPM1 ZNF134 ARGLU1 SPECC1

Column: mmc6.xlsx-b-Unnamed_3
Genes (9): TM4SF19 IP6K2 RBMX KIAA1217 CCT7 WWP2 ZNF134 CNTNAP2 GADD45B

Column: mmc6.xlsx-b-Unnamed_6
Genes (6): ZNF134 KIAA1217 WWP2 GADD45B CCT7 IP6K2

Column: mmc4.xlsx-Sheet1-id
Caption: predicted to interact strongly (discriminative power, >0.90) and specifically (interaction strength, >0.90; Figure 3A; **Table S3**)  Table S3. In Silico Predications of CGG Interactions, Related to Figure 3catRAPID scores (discriminative power DP or interaction score, interaction strength IS or specificity) (Agostini et al., 2013), name of the gene, catGRANULE score (Bolognesi et al., 2016), granule ability (predicted / validated) and empirical p value indicating the ability of proteins to interact with CGG repeats (calculated on 3340 DNA-binding, RNA-binding and structurally disordered proteins)
Genes (64): CASC3 MAFA FXR2 DDX1 CPSF3 MCM7 MCM5 MEX3C KHSRP CPEB1 LARP4 MEX3A BANF1 HNRNPR CSTF1 TRA2A MYEF2 CHTOP TIA1 HNRNPM ANXA1 RBMX NONO ACAA1 CIRBP RBM3 RFC4 GRB7 MBNL1 RFC3 MAGOHB U2AF1 PABPC1 TCEA1 TAF15 H2AZ2 YBX3 NUFIP2 HMGN1 EIF3G NXF1 LBR HMGN5 ELAVL1 DDX6 MAEL SFPQ PRB4 C19orf33 PRB2 CPSF6 DDX47 DKC1 DDX50 PRB3 SRSF4 LSM3 FXR1 OGG1 FUS SPRN TIAL1 DDX3X CENPB
